Paper: PMC9157688
Source: Rummagene, which extracts columns of genes from supplementary tables. Genes are given as human symbols even where the study used another organism, and not in the table's order.

Column: v1.xml-Table_I-Helicase
Genes (6): DHX36, DHX9, DDX1, DDX21, DDX5, DDX3X
